Paper: PMC8166488
Gene lists read by software from the paper's tables and supplementary files (Rummagene). Names were converted to human gene symbols, whatever the organism studied; row order is not kept.

Column: JAMC2021-5566612.nxml--Compound; JAMC2021-5566612.nxml--Sample_preparation; JAMC2021-5566612.nxml--Sample
Caption: log (1/R) NIR spectra (Figure 1) were used for creating the 17 PLSR models (**Table 2**)  Comparison of the optimized parameters for developing the NIR single-compound regression models (SCM) and the multiple compound regression model (MCM)SairC2C3C4C5C6C7C8C9C10C11C12C13C14SovenSair-and-oven
Genes (9): C4A, C5, C6, C9, C12orf57, C7, C3, C2, SUPT20H
